Source: Rummagene, which extracts columns of genes from supplementary tables. Genes are given as human symbols even where the study used another organism, and not in the table's order.

Genes (8): RPS28, BCKDHB, CTNNBIP1, RPLP1, CADM1, PPT1, RPS3A, PSMA7
Column: mmc1.doc-2-Gene_symbol
Caption: Multimedia component 1

Paper: PMC8642446
